Paper: PMC7897802 (part 2 of 2)
Source: Rummagene, which extracts columns of genes from supplementary tables. Genes are given as human symbols even where the study used another organism, and not in the table's order.

Column: mmc6.xlsx-Table_S5_-_Related_to_Fig_6_7S-Unnamed_2
Genes (597): SNRPD3, PTGER2, POU2F2, RICTOR, IFI16, LYST, BCL3, HLA-DQA1, MX1, TFRC, KIAA1671, PTGER4, AICDA, ANXA1, ITGAM, ICOSLG, EIF4E2, TRAF3, TGFB3, TNFRSF14, HLA-DPB1, SMAD5, KLF13, GRB2, SAMD3, PRDM1, NAMPT, RPL19, GUSB, IL17RE, MAPKAPK5, FAM107A, CRADD, CD2, IL1RAP, STING1, IFITM1, IL15, MAP2K4, IRF1, CD160, CX3CR1, CLEC7A, CD3D, LAIR1, BID, IFNG, GPI, ABCB1, CD46, AKAP5, ANP32B, IL21R, MLLT3, CSGALNACT1, RUNX1, GOLIM4, CXCR5, LGALS3, TOLLIP, BCL10, SH2D1A, ADGRE5, PRKCA, UGP2, HDAC4, TMA7, MAP4K1, MAP3K1, ICAM3, CASP2, NR4A1, STAT6, CD6, EGR3, ITGB2, ROCK2, LMCD1, ITGA4, GLRX2, MYO1B, IL6R, SPRY2, PTMA, MBP, USP10, PIGT, APP, CFL1, RPL13, CCR4, GOLT1B, GPR183, IKBKB, RIC3, CD163, JAK3, ARG2, INPP5F, MX2, GCNT4, PTPRC, IFIT1, CASP8, MSH6, HSPA4, PTAFR, ETS1, IKZF1, JUN, TNFSF13B, PPP1R12B, ATG7, TGFB1, CEBPD, SP4, NAB1, TBL1XR1, CYBB, ALOX5, NOTCH1, HLA-DPA1, TNFSF8, NR3C1, NFKBIA, HLA-DRB1, SUV39H2, JTB, ATG10, C1R, MYD88, TNFAIP6, NFATC1, LRP10, CD8A, GBP1, CUL9, SOX11, NOS2, ICOS, IRAK3, FBL, LCMT2, GZMK, CCL4, IL7R, CD55, CRTAM, PYCARD, TNFRSF1B, SDC4, H1-3, TAPBP, LDAF1, IL6ST, MTREX, SKA2, GUF1, FCGR2A, KLF3, NCF4, TGFBR1, LARS1, SARAF, ATG12, ITPRIPL1, EOMES, RAB27A, BIN2, COX6A1, MAP3K9, RAPGEF2, LPXN, KLF6, BST2, TAGAP, CBX3, PPM1B, JAK1, SMIM14, FAS, FGFBP2, IL2RG, B3GAT1, ATG5, KLRB1, GATA3, TIGIT, SMAD3, SLAMF6, TBP, ATF2, CD81, LDLRAP1, MEF2A, SOCS1, ELP1, TCF4, WARS1, IL16, CD44, ITGA6, DGKH, EGR2, CBLB, NFE2L2, PLEK, TLR4, IKZF2, MR1, MME, ACTB, GZMB, KMT2A, UBE2L3, PSMB7, N4BP2, PHLDA1, HIF1A, TNFSF10, TGFBR3, NDUFA5, PPP1CC, PAM, CIITA, CASP10, IMPDH2, SLC9A7, CTLA4, IL23R, CHUK, CD40LG, TRAF6, EGR1, TTC28, ITGB1, TLR3, TOP2A, KLRG1, HLA-B, RDH10, ITGA5, IL10RA, CD28, FOS, RAC1, DIO2, UQCR11, DUSP4, MYSM1, TM9SF3, PIGR, SIGIRR, BHLHE40, DOCK7, ZNF638, CCL11, STRN, PTGER3, IFNAR2, C1orf162, ENTPD1, CDC42, PTGS1, GPR155, SATB1, TMEM59, ADRB2, PTPN6, MMP3, CTSS, PLAAT4, TNFSF15, GBP3, IL2RA, KLF2, FCGRT, ATG16L1, SLAMF7, TRAF1, BIRC3, RIPK2, PLOD1, SLC25A37, CD34, TNFAIP3, CD99, LCP2, HSPB1, TUBB, GNAS, SSRP1, TP53, IFIH1, MALT1, ZAP70, SBNO1, TRPS1, CTNNB1, H1-4, RPS6KA5, SKI, CFD, TTPAL, P2RY8, PSMB10, ITGAX, CCL22, CCL5, GGNBP2, NR4A2, SLAMF1, CD48, NFKBIZ, RBPJ, USP1, TBC1D4, ARHGAP18, MAFG, ITGA2B, TGIF1, RTRAF, MIF, WDR36, LILRB1, SHC1, RPL13A, TMEM200A, RBM34, HLA-C, LILRB5, TAP1, CD47, IL2RB, FAM3C, ARID5B, GNB1, POLR1B, EMP3, NFATC2, CLSTN2, CD83, SCUBE1, CCDC141, KLRK1, CARD16, MS4A1, ASXL2, LTB, ZBTB16, LCK, CMKLR1, CX3CL1, LAMP3, PPIA, MKI67, MAX, FAM234B, JAG2, SYK, CD164, ABCF1, HMGB1, CDH6, PCNP, PABPC1, CASP1, GBP5, MAP2K6, BTG1, PLCG2, CD59, IL4R, PSMD7, NKG7, PAX5, PAG1, RUNX3, IL19, TYK2, HMGN1, CISH, MAP4K2, TNFRSF9, TNFRSF13C, CD53, BCAP31, AKAP9, CD52, GNLY, MAF, JAZF1, CDHR1, PSMB9, PRKCH, TNF, CLU, ITGA1, ITGAL, MYBL1, LBR, SMAD7, PSMC2, ANK3, ZNF91, STAT1, GMFG, ARSK, NCAM1, CDKN1A, GFOD1, MSR1, MAPK1, ZEB1, TMSB4X, RAF1, IL12RB2, SMC5, KLRD1, ADAM12, PDE4D, MKNK1, CCNDBP1, LYAR, PECAM1, ETV1, SLC7A5, HLA-DRA, CTSC, PRKCB, RND3, PLXDC1, SIRPG, NIBAN1, MYC, STAT3, GAPDH, ID2, TC2N, TTBK1, LILRA2, ADA, LEF1, PTGFR, GBP2, GZMA, ATM, CD247, STAT5B, RGS1, TAP2, SRGAP3, DPP4, PARP1, TRAF5, FLT1, CCR6, PML, DUSP6, TNIP3, SORL1, LIMK1, IFIT3, IFNAR1, PTPN22, NR4A3, HMGB2, GZMH, IRF8, TOX, CD82, UQCR10, S1PR1, MAP4K4, CD8B, ROR1, YIPF4, GOLPH3, IGF2R, MAPK8, IFNGR1, CREB1, CD74, BIRC2, ARHGDIB, BCL2L11, CXCR3, CXCR6, EZR, CCR7, MAP3K5, SAMD9L, STX8, PRF1, S1PR5, NFKB2, SLC2A1, NCR1, HECTD2, CCR8, C1QBP, CD5, CDC50A, CASP3, C4B, COX14, MCL1, CXCR4, GNAQ, SELL, PSMB8, B2M, FYN, XBP1, TP53I11, IKZF3, ICAM2, KLF4, PDCD2, SNRNP27, GK, SOCS3, ELK1, ATXN1, TCF7, OASL, POLR2A, JUND, MAP3K7, MAPKAPK2, NFKB1, IRAK4, TGFBR2, G6PD, PBX3, CACNA1A, STAT4, CD96, LITAF, OAS2, ITPR1, SPRY1, ILF3, PTPN2, KCNJ2, F5, EFHD2, TLR7, ING3, STK38, SELPLG, CDH5, RHOA, TP53INP1, AHR, FKBP5, MEF2D, NLRP3, IRF2, VDR, CD4, PFN1, IL32, PDGFA, TMEM248, CCND3, NFATC3, BCL6, MIER1, PDCD1LG2, DHRS7, HSH2D, TNFSF9, KIN, OAZ1, MEF2C, BAX, BTBD9, ITK, LDLR, PLAC8, RASGRP2, HLA-A, MBD2, FCRL3, NT5E, RAD51D, PRKCD, RESF1, CD3E, IRF4, HLA-DQB1, ARL4C, CD69, KCNQ3, POFUT2, AFAP1L2

Column: mmc6.xlsx-Table_S5_-_Related_to_Fig_6_7S-Unnamed_9
Genes (654): JAK3, NLRP3, NFKBIA, SPON2, CFH, SLC9A7, PPIA, CACNA1A, CCR5, HSPB1, GBP2, RBM34, IL18RAP, CD55, TRPM2, CCL4, CDH6, GUF1, FCGR2A, MLLT3, ELK1, NOTCH1, IL4R, UBE2L3, CD3D, SLAMF7, CXCR6, IRF4, RUNX1, PDCD2, ZNF91, PTGS1, HLA-A, SSRP1, ABL1, SBNO1, MAP3K1, KCNJ2, LDLRAP1, CTLA4, IFI16, GRB2, HLA-DQA1, LYAR, SOCS1, LILRA2, WARS1, PTGER2, PTGER4, BAX, CDHR1, PTGFR, FCAR, PBX3, IKZF3, CRTAM, CYBB, HECTD2, NOS2, KLRK1, PAX5, GBP5, HLA-DPB1, RAC1, CDH5, EZR, GBP3, TRAF3, STX8, MAP3K5, HDAC4, KLF2, NR4A2, TP53INP1, TOP2A, SCUBE1, CD2, ITGA5, LAG3, CD46, TNIP3, NIBAN1, CASP10, ANP32B, IDO1, GZMA, KLRC1, KIT, NFE2L2, USP10, GOLIM4, PTPRC, MAPKAPK2, CASP2, IL2RG, PTMA, RIC3, CFD, GMFG, CX3CR1, F5, CD247, PML, ELMOD1, C1R, IL10RA, XBP1, KLF4, FILIP1L, EDNRB, TBP, CCL5, TLR3, TNFAIP3, SLAMF6, HMGB2, IL12RB1, CD81, BHLHE40, TTBK1, LPXN, EMP3, IRF8, SNRPD3, IRF2, IL15, ATM, KIAA1671, MAP3K9, LAMP3, BTG1, B2M, TOX, PRKCB, CASP1, CMKLR1, DIO2, PTAFR, NAB1, C1orf162, CIITA, CD160, TMSB4X, ARSK, MAP4K1, IMPDH2, FKBP5, IL22RA2, CD59, S1PR1, MX2, MAP3K7, TLR4, HFE, TCF7, MAF, CCR6, STK38, PTK2, MKI67, BST2, CDC6, CR2, CD44, ITK, TNFRSF1B, ELP1, CD164, CD99, TCF4, IL19, DAXX, TNFRSF13C, EFHD2, IKBKB, IFIH1, COX14, GPR155, DUSP4, DGKH, PSMD7, RAPGEF2, CD69, GBP1, IL6R, TBL1XR1, SOX11, TNFRSF14, IL1RAP, SYK, DPP4, IFITM1, PECAM1, CCR2, TNFSF9, CTNNB1, ROR1, IRAK3, AKAP5, JAG2, KLF3, CTSS, CD47, GNLY, ENTPD1, UQCR10, FBL, ICOS, MAP4K4, INPP5F, ABCB1, CREB1, SAMD9L, IFNG, ROCK2, MAP2K4, KLRG1, LARS1, PLCG2, PSMB8, FGFBP2, CD5, NT5E, LILRB3, CD83, IKZF2, ZNF638, TNF, SELPLG, ACTB, PFN1, AKAP9, ETS1, GZMH, PSMB7, ARID5B, HLA-DRB1, C3, CD3E, AICDA, PAG1, TENT2, HLA-DRA, VDR, COL5A1, MX1, TRAF1, RICTOR, CCNDBP1, CXCR3, MIER1, ICAM2, STAT5B, CD28, NFKBIZ, ITGA6, KIF2C, SPRY2, GGNBP2, MMP3, JAK1, PTPN6, CD53, TOLLIP, FCRL6, TNFRSF9, LCP2, IL1R1, NCR1, TAP2, IGF2R, TAP1, P2RY8, NCAM1, IL7R, SMAD5, FAS, PRKCD, GCNT4, TNFSF14, TC2N, KCNQ3, HLA-B, TFRC, LDLR, PLXDC1, TGFBR1, CD48, COX6A1, BCL3, ATG5, STRN, GOLT1B, CCR4, IRF1, WDR36, IKBKE, MAPK8, CD6, BTBD9, SMAD3, SMAD7, ABCF1, CXCR2, EOMES, TRABD2A, TGFB1, RAB27A, PLCB1, BIRC2, ILF3, C1QBP, MEF2C, UQCR11, ARHGAP18, ADGRE5, CD163, GNAQ, ADA, ATG16L1, SLC25A37, CHUK, LMCD1, MSH6, ATG12, GPI, N4BP2, NOTCH2, PPP1CC, ITGB1, RESF1, IRAK4, ITGB2, PLAAT4, OASL, AHR, RPL13, ITGAL, MTREX, PSMC2, PTGER3, SDC4, SAMD3, MYD88, MEF2D, ATG10, FCGRT, SH2D1A, ITGAM, TNFRSF11A, CXCR5, RPL13A, NR3C1, ITPR1, CD8B, IRF5, LITAF, SLC7A5, CD4, MYSM1, UGP2, LTB4R, JUN, FOS, POU2F2, CCR8, HMGN1, TP53I11, KIN, STAT2, HSH2D, ETV1, AGER, RBPJ, USP1, HSPA4, HLA-DPA1, OAS2, GUSB, SOCS3, NFKB1, TMEM59, BCL10, H1-4, BCL2L11, LDAF1, IL21R, PRF1, CUL9, TGFB3, IL32, SNRNP27, MAP2K6, EGR3, MBP, ASXL2, TTPAL, B3GAT1, PLEK, NFATC2, COL6A3, SORL1, ZEB1, CD96, IFIT2, SUV39H2, GNAS, TP53, PLAC8, SLC2A1, AFAP1L2, ADAM12, TTC28, JUND, JAK2, HLA-DQB1, ARHGDIB, RHOA, LILRB1, MAPKAPK5, ATF2, APP, VPS54, C4B, MYBL1, FLT1, PCNP, MALT1, GNB1, TMEM248, TGFBR3, JAZF1, CFL1, MEF2A, SIGIRR, STAT6, MAX, MSR1, POFUT2, LGALS3, PDE4D, MYC, CD36, PHLDA1, CDC42, PDCD1LG2, CARD16, ITGA1, CD274, S1PR5, IFIT1, STING1, TYK2, RTRAF, TM9SF3, SATB1, FAM107A, ITGA2B, BCAP31, POLR2A, STAT1, CD84, STAT4, MIF, CLSTN2, BCL2, NCF4, PPP1R12B, HLA-C, PTPN2, PSMB9, SPRY1, CD276, TGFBR2, SKA2, DHRS7, SELL, CD8A, NFATC1, ITPRIPL1, NFATC3, OAZ1, ING3, TNFSF8, G6PD, ANXA1, RUNX3, PYCARD, CASP8, PTPN22, EGR1, ICOSLG, CCL11, RAF1, PIGR, ZBTB16, GZMB, STAT3, ARG2, TNFSF15, PABPC1, GLRX2, CXCR4, LTB, C1orf21, GALNT1, KLRD1, ANK3, H1-3, SRPX2, CCL22, DOCK7, FYN, ATXN1, KMT2A, PIGT, IKBKG, CD27, GFOD1, GOLPH3, IL6ST, BID, ITGAX, EIF4E2, ADRB2, LRP10, TRAF5, PPM1B, CD52, KLF6, TBX21, DUSP6, PDGFA, JTB, GAPDH, POLR1B, TMA7, SMIM14, PARP1, RASGRP2, LIMK1, FCRL3, TBC1D4, LYST, TAPBP, TNFSF10, RAD51D, NR4A1, MAPK1, EGR2, HMGB1, PRKCH, GATA3, BCL6, BIN2, CD34, NAMPT, TGFBI, GPR183, TMEM200A, IFNAR2, TAGAP, TLR7, MBD2, KLF13, CD82, SARAF, NDUFA5, HIF1A, MME, YIPF4, IL17RE, ATG7, CASP3, IL12RB2, IL2RA, PLOD1, ITGA4, PAM, CLU, IL16, SLAMF1, TNFSF13B, KIR3DL1, MAFG, MR1, IFNAR1, ARL4C, TRAF6, GK, CD40LG, ALOX5, SP4, PRKCA, LCMT2, RIPK2, FAM3C, TRPS1, CR1, GZMK, IL2RB, MYO1B, CYSLTR2, LBR, SRGAP3, IFIT3, SIRPG, IKZF1, FCGR3A, RDH10, KLRB1, CTSC, CX3CL1, SMC5, CCND3, TGIF1, SHC1, CBX3, RPL19, LCK, IFNGR1, CD74, NAA30, ITGAE, MCL1, RGS1, ZAP70, FAM234B, RIPK1, CDKN1A, PSMB10, NR4A3, CSGALNACT1, CBLB, BIRC3, CCDC141, NFKB2, CCR7, RPS6KA5, RND3, LEF1, ID2, NKG7, MAP4K2, TNFAIP6, SKI, CLEC7A, ICAM3, LAIR1, CEBPD, FN1, PRDM1, CDC50A, TUBB

Column: mmc4.xlsx-Table_S3-Table_S3_Related_to_STAR_Methods_Immune_and_Inflammation_marker_gene_list
Caption: batch effect. We first performed differential expression analysis using a panel of immune genes (**Table S3**)  Table S3. Immune and inflammation marker gene list, related to STAR methods
Genes (707): KLRC3, PTGER4, MAP3K7, SOCS1, TFRC, ABL1, ITGA6, OAS2, CR2, MAF, CCL23, NFATC1, CXCR6, ITGA2B, TLR1, CR1, NFE2L2, CD79A, NFIL3, CD99, TAL1, GNLY, THY1, CD14, RHOA, MASP2, SRC, PTGER2, BCL2L1, IFIH1, DAXX, IL17B, ITLN1, KCNJ2, TGFBR2, C7, TGFBR1, CCL18, PTGS1, MAP4K2, KIT, CCL4, IDO1, TNFRSF10C, C9, IL27, CLEC4E, CXCL11, PDGFA, CD44, IFNA13, CD9, GNB1, IFNGR1, ARG2, IGF2R, CDKN1A, LILRA6, TNFAIP3, PDCD1LG2, CD74, EEF1G, STAT5A, TOLLIP, MR1, ABCB1, MAPK11, CAMP, ICAM3, PTPN22, IFNB1, SLAMF6, ACKR4, IFIT3, TLR8, CCR2, CCL3, KIR2DL1, JAK1, LILRA2, HLA-DQB1, IKZF2, IFNA2, OASL, C2, ICAM5, ADA, BIRC2, C4BPA, BCL3, FCGR3B, ARG1, IL1B, IL3, CCR4, TGFB3, C8G, GZMA, LTB4R, IRF3, KLRG1, HSPB1, CISH, CASP3, FYN, FCGR2A, CCL16, TAGAP, SLC2A1, HAMP, CD22, IL1A, TNFSF15, ITGAL, IL13RA1, C6, CEACAM1, MAFG, STAT4, MCL1, CFL1, JUN, NCR1, LTA, ELP1, AHR, PLAU, PIGR, NFKB2, MKNK1, XBP1, CD86, CD34, MS4A1, CD48, IL11RA, NOTCH1, C1S, CD163, CXCR3, IFNL1, GZMK, IFNAR1, ACKR2, CXCR1, IL18RAP, TBP, TRAF2, CLEC5A, ATG7, PSMC2, BCL10, CD1A, FXYD2, HLA-DRA, FOS, LCK, TYK2, LGALS3, IKBKE, MAPK8, PTGER3, CCL24, ITGAE, CYBB, DPP4, CD59, ETS1, IL5, ICAM2, CCR8, IL11, S100A8, IFI16, CCRL2, PSMB5, CD3D, PSMB8, AGER, HLA-DPB1, CXCL5, POU2F2, MAPK3, CD1D, IL33R, FOXP3, ZEB1, CSF3, EOMES, PSMB7, KIR3DL2, AICDA, CASP2, PSMB10, HLA-DRB3, CD40, AIRE, HLA-DMB, OAZ1, TNFRSF13B, CCL8, FCGR2C, CCL20, NFATC2, RAPGEF2, MAPKAPK2, PTGDR2, HLA-DQA1, CD70, TRAF4, UBE2L3, SELE, IRAK3, IRF8, C1QA, STAT5B, C8B, PRKCB, TNFSF8, LAIR1, TNFSF12, LTF, ABCF1, CCL19, IL21, FN1, GAPDH, ADGRE5, BAX, CCR7, SPP1, KIR2DS4, IL7R, IFNL2, CREB1, FCGRT, NFKBIA, IFNA1, MAX, MAFK, PTGIR, SH2D1A, MAPK14, TICAM1, CD164, PPIA, DEFB1, ATG16L1, PPP1R12B, NLRP3, FCGR2B, TLR3, SMAD7, NCAM1, CFB, IRAK1, HLA-DPA1, STAT1, SLAMF7, PLAUR, POLR2A, CASP8, HSPB2, ZBTB16, RUNX1, HLA-C, IFI35, TP53, TIRAP, APP, PPBP, IL13, CD274, GNGT1, IRF4, BCL2, CCR1, IL2, CTSC, MMP3, NOX1, IFITM1, CXCL12, CEACAM6, IL36R, ATG5, CCL11, IL6, NOD2, ZAP70, CD19, IL12A, IL6R, TNFSF11, BCL6, IL7, PSMD7, TRAF5, CUL9, CHUK, MME, IL2RB, C3, ITGAM, IL20, RIPK2, IL18R1, PLA2G2E, LCP2, FLT1, FCER1A, ALOX5, CCL22, CD80, TLR9, TLR6, RELB, MMP9, SIGIRR, KLRF2, IL21R, BST1, CCL7, IL15, IFNAR2, DEFB103A, TWIST2, HMGN1, MSR1, CSF2RB, LAG3, LILRB3, CD2, DEFB4A, PLA2G4A, TGFB1, FCAR, RAG2, MRC1, TNFRSF14, CX3CL1, ENTPD1, NCF4, PLA2G2A, CMKLR1, FKBP5, CD5, CD209, CCR5, ATG12, GP1BB, KEAP1, LILRA4, MAFF, HAVCR2, S100A9, ATG10, CD244, C5, CXCR4, IL4R, SELL, CX3CR1, CCL13, CD4, CD79B, ATM, TNFAIP6, STAT3, TLR4, TNFRSF11A, CD247, CDH5, KIR2DL3, FASLG, IL1R2, C8A, CD3E, XCL1, ICAM1, POLR1G, CCL5, PLCB1, MAP2K1, PYCARD, CRP, NR3C1, LEF1, TAP2, IL10RB, DEFA1, HFE, CSF2, FCGR1A, TNFRSF9, IL6ST, CEBPB, CSF3R, IFNL3, HLA-DMA, CFP, MEF2A, LILRB5, BATF3, IRF7, STING1, IL23A, CD82, CTSG, KNG1, HLA-B, ARHGDIB, CXCL9, IL12RB1, TRAF3, MYC, PAX5, GBP1, BTLA, RELA, ALAS1, VTN, KLRB1, LIF, HPRT1, CD55, MAP3K5, CXCR2, KLRC2, NOS2, PRKCD, FCER1G, HIF1A, TNFSF4, CD46, S1PR1, IRF5, JAK2, LILRB4, CD58, CCR6, GNAQ, CFI, CD276, MIF, C3AR1, IKBKB, FAS, FADD, CXCL10, BATF, IL22, PTGFR, PTGS2, PECAM1, IL22RA2, GPI, ITGA4, PTGER1, TBX21, NFATC3, IL17A, CD6, CLEC6A, MYL2, BCL2L11, HLA-DRB1, ELK1, TGFB2, KIR3DL3, STAT2, IKBKG, GBP5, DDIT3, MAP3K1, KIR2DL4, LIMK1, TRAF1, IL32, MYD88, B2M, SELPLG, CDC42, G6PD, C4A, IL16, TCF7, PRF1, GPR183, CCR10, IL1RAP, B3GAT1, TNFRSF1B, PDCD1, EGR2, GZMB, IL1RN, CTLA4, NFKBIZ, EDNRB, NT5E, IFI44, CTSS, C1QB, LTB, MAPKAPK5, LY96, TIGIT, CD53, LILRB2, CXCL1, CXCL3, KLRD1, TCF4, TGFBI, IFIT2, CASP1, KLRF1, ATF2, IL23R, DEFB103B, TNFRSF4, GRB2, PML, LILRA3, CFD, ALOX12, KLRK1, MAP4K4, TNF, NFKB1, IKZF1, EBI3, MAP4K1, MALT1, PTPRC, JAK3, CD27, HSH2D, ITGAX, IL2RG, TRAF6, TNFSF14, TLR7, CYSLTR1, TNFRSF17, IKZF3, LILRA1, IFIT1, IL1R1, MBL2, CD7, ICAM4, IL10, LILRA5, TNFRSF13C, RAC1, PIK3C2G, GFI1, TREM2, TSLP, IL17F, IRF1, MAP2K4, RORC, MEF2D, PDGFB, MASP1, MARCO, CD160, ALOX15, CD96, STAT6, CD28, LTB4R2, CRADD, KIR3DL1, IL18, VCAM1, RPS6KA5, C1QBP, MX1, IL4, MX2, PTAFR, MEF2B, NOD1, RIPK1, HRAS, CASP10, PRDM1, TLR2, HMGB1, ITGA5, XCR1, PSMB9, MAP2K6, GUSB, PTPN6, PDCD2, ILF3, MBP, KLRC4, IFNG, SERPING1, KLRG2, CLEC4A, HDAC4, MEF2C, SHC1, SDHA, IL10RA, CYSLTR2, AREG, RAG1, GATA3, IL9, FCGR3A, SMAD3, OXER1, MAP3K9, CXCL13, ITGB1, ITGB2, CLEC7A, LITAF, CXCL6, TNFRSF8, LILRB1, BTK, RTRAF, CD81, PPARG, CD83, TYROBP, IRAK4, DUSP4, POLR1B, CSF1, BST2, IL19, ITLN2, MAPK1, TAPBP, GNAS, HLA-DOB, CXCL2, NOTCH2, ICOSLG, C1R, TNFSF10, TUBB, PDGFRB, CCR3, CSF1R, LTBR, ICOS, CIITA, IRAK2, TNFSF13B, MUC1, CCL2, CARD9, CD8A, SKI, EGR1, KLRC1, ROCK2, IL2RA, SMAD5, HLA-A, IL26, SYK, HMGB2, CD40LG, C4B, CD24, BCAP31, RAF1, PTK2, TLR5, SLAMF1, CLU, CCND3, IL12B, TBK1, PRKCA, CTNNB1, CD8B, PLAAT4, TRADD, RPL19, CEACAM8, TBXA2R, CCL21, CCL26, LAMP3, BLNK, SOCS3, PTPN2, CCL17, CD36, CCL15, TAP1, BID, CFH, IRGM

Column: mmc5.xlsx-Table_S4-Unnamed_2; mmc5.xlsx-Table_S4-Unnamed_11; mmc5.xlsx-Table_S4-Unnamed_20; mmc5.xlsx-Table_S4-Unnamed_29
Caption: immune genes were differentially expressed by the cells in all seven clusters (Figure 3B; **Table S4**)  Table S4. Differential gene expression between K-means clusters, related to Figure 3
Genes (661): TNFRSF13C, TNFRSF1B, KLRG1, IL21R, GNAQ, UQCR10, AICDA, CFL1, IL19, KIAA1671, MSH6, CD40LG, CCR7, DUSP4, MAP4K2, IRAK4, COL6A3, CASP8, ICOS, IKBKB, SLC9A7, IFIT3, GNAS, EMP3, TNFAIP3, LYAR, CD3D, TNF, TLR3, BCL10, NKG7, RPL19, PABPC1, C1QBP, LARS1, RAPGEF2, HFE, KMT2A, PRDM1, ASXL2, CD28, TNFSF10, KLF2, CLEC7A, CCR4, PDCD1LG2, ILF3, CCND3, CCDC141, TIGIT, SYK, PFN1, CD96, CR2, TNIP3, RTRAF, SLAMF1, FAS, PPM1B, FCAR, HLA-DQB1, MLLT3, GPR183, CCL4, PHLDA1, HLA-DRA, LTB4R, JUN, IL15, MMP3, PAG1, GUSB, RUNX3, GGNBP2, JUND, BHLHE40, KLRC1, MAPKAPK2, PTPN22, SLC25A37, NAMPT, CXCR3, ING3, NR4A1, EGR1, S1PR5, SMAD5, DAXX, IL17RE, ICAM3, IL12RB1, NFATC3, TCF4, SCUBE1, ICAM2, JAZF1, PRKCD, ZNF638, SLC7A5, CD84, PRKCA, CBLB, GZMK, CD276, GNLY, IFIH1, SATB1, CD163, STAT2, ARID5B, APP, ITGA2B, CDHR1, CD8A, MEF2D, YIPF4, PDGFA, GBP5, CD44, PPP1CC, PTGER2, FKBP5, JAG2, MYC, SRGAP3, STAT1, CX3CL1, ELK1, PIGR, SSRP1, CDC42, CFP, CD74, NIBAN1, NAB1, ANP32B, SKA2, LRP10, ITPRIPL1, LILRB5, HDAC4, C4B, JTB, ATG10, IKZF1, IL18RAP, IL22RA2, SMAD7, BIRC3, SH2D1A, MS4A1, NOTCH1, MAPKAPK5, FAM234B, TOX, CD81, CD82, BIRC2, NFATC1, CDC6, NR4A2, RESF1, IFIT2, NCAM1, RUNX1, KLF3, KLRB1, TBP, RIPK1, ZEB1, OASL, UBE2L3, SMIM14, POLR1B, CD4, TMEM200A, IRAK3, ACTB, CEACAM1, STING1, CLSTN2, ITGAX, ZBTB16, BST2, PSMB10, CD34, GMFG, CASP3, MYO1B, MAP4K1, CD247, LITAF, PTPN6, IL4R, CDH5, PTAFR, NFE2L2, TOLLIP, IL2RG, ATG7, CD46, TBC1D4, MAPK8, GOLIM4, CXCR2, MALT1, MBP, AKAP5, ELMOD1, ETV1, IRF8, CD3E, MAP4K4, LDLRAP1, CHUK, PRF1, RPS6KA5, HECTD2, NFKB1, RHOA, SIGIRR, CD83, IGF2R, SDC4, NCF4, FILIP1L, MEF2A, IL32, KIN, CCL22, SPRY2, TFRC, ADRB2, HLA-DPA1, GALNT1, SOCS3, BCL6, CD274, HLA-C, GUF1, ABCF1, CASP2, DPP4, SELPLG, IKBKG, FGFBP2, LAMP3, IL10RA, GCNT4, FCRL6, SMAD3, COL5A1, FLT1, TGFBR3, PTPRC, PTMA, ROR1, TNFRSF11A, CD53, CCR5, PLAAT4, MAF, ENTPD1, TMA7, TNFSF9, C3, PSMB8, CXCR5, LILRB3, ATG5, ITGAE, NFKBIA, POFUT2, MBD2, FOS, SELL, IKBKE, ITGA4, MAP2K6, GK, TAP1, C1R, ELP1, EDNRB, CRADD, ITGB2, SRPX2, ITGAL, PCNP, HSPA4, BCAP31, SHC1, TYK2, MKI67, GZMA, CDKN1A, IL1RAP, LPXN, UQCR11, TC2N, DOCK7, JAK1, TRAF1, MKNK1, C1orf162, GLRX2, LYST, P2RY8, CD59, ADA, KCNQ3, CCR6, MAX, CCNDBP1, PTK2, PPIA, LEF1, TRPM2, IFIT1, TGFBR1, TP53INP1, CISH, PBX3, CD69, ADAM12, ITGA1, BCL2, LGALS3, FCRL3, SARAF, IL2RB, CD55, FAM107A, ANK3, PTGER4, GBP2, MAP2K4, STAT3, HLA-B, MME, CTNNB1, TTBK1, TBX21, PRKCH, IL1R1, RIPK2, IFNAR2, KIF2C, MX2, CIITA, IRF2, CFH, SLC2A1, MIF, SAMD9L, STX8, CASP1, USP10, ARG2, TMEM59, TLR4, RDH10, OAZ1, HMGN1, CRTAM, EFHD2, GZMH, PPP1R12B, KIR3DL1, TP53, NR3C1, TAGAP, FCGR2A, HMGB1, ATG12, CMKLR1, DUSP6, PTGS1, BIN2, DHRS7, PIGT, CEBPD, RPL13A, IFITM1, H1-3, LBR, FYN, LMCD1, G6PD, TNFAIP6, KIT, PECAM1, UGP2, CD244, MTREX, PARP1, SNRNP27, IL12RB2, CARD16, IRF5, KLF13, TNFRSF14, LAIR1, HIF1A, SNRPD3, TMSB4X, POLR2A, RICTOR, SPON2, GBP3, ROCK2, TNFSF13B, FAM3C, TRPS1, TRABD2A, AHR, IRF1, F5, EGR3, CR1, FCGRT, SMC5, B2M, AGER, HSPB1, GBP1, PLCG2, RAF1, PYCARD, H1-4, ZNF91, CXCR4, GATA3, MAP3K9, PLCB1, EZR, TENT2, TLR7, FCGR3A, CTLA4, EIF4E2, MYD88, HLA-DPB1, WARS1, LTB, KLRD1, GPI, PSMB9, TNFRSF9, LCMT2, ANXA1, CLU, MSR1, CXCR6, LCP2, TRAF3, ALOX5, IKZF3, IFNG, USP1, IL16, IDO1, IL2RA, KCNJ2, TNFSF4, TOP2A, LILRB1, PAM, CD47, ARSK, TTC28, KLF4, CD8B, RAD51D, COX6A1, TRAF5, KLF6, BTG1, CCR2, CX3CR1, CTSS, TAPBP, CREB1, RBPJ, HLA-DQA1, TM9SF3, ADGRE5, XBP1, TNFSF15, N4BP2, NOTCH2, CD164, GNB1, TGFB3, HSH2D, CD6, RAC1, FBL, CACNA1A, KLRK1, TRAF6, NR4A3, ATXN1, CD5, OAS2, CDC50A, LILRA2, GAPDH, IL7R, COX14, PSMD7, CCL11, PLEK, DGKH, CD99, CYBB, PAX5, IFNGR1, IKZF2, MAP3K5, BCL2L11, TGFB1, ARL4C, IRF3, MAFG, CSGALNACT1, EGR2, C1orf21, ID2, MCL1, GOLT1B, ATM, LDAF1, TTPAL, ITGA6, RGS1, MX1, SLAMF6, CBX3, IMPDH2, GPR155, RIC3, GRB2, ABCB1, ETS1, MYSM1, IFNAR1, HMGB2, CUL9, BAX, AKAP9, NFKBIZ, SOCS1, SLAMF7, MR1, STRN, ITGB1, BTBD9, STK38, DIO2, CTSC, CD2, TAP2, SBNO1, CFD, SUV39H2, LDLR, CDH6, ITPR1, CD48, CD52, TMEM248, S1PR1, GFOD1, TNFSF8, PRKCB, TNFSF14, TGIF1, PLOD1, ITK, GOLPH3, NT5E, RAB27A, ICOSLG, TBL1XR1, SIRPG, SP4, ITGA5, PTGER3, BCL3, PLAC8, IL23R, VDR, MAPK1, STAT5B, ARHGDIB, WDR36, IRF4, EOMES, PTGFR, ITGAM, NFKB2, IL6ST, VPS54, MEF2C, PDCD2, HLA-A, TCF7, RBM34, JAK2, NAA30, BID, TLR6, CASP10, PSMC2, RPL13, CCL5, SOX11, STAT4, MAP3K1, SPRY1, NLRP3, B3GAT1, CD160, ATG16L1, JAK3, MIER1, PDE4D, ARHGAP18, TP53I11, POU2F2, RASGRP2, NCR1, PTPN2, TUBB, GZMB, CD27, HLA-DRB1, STAT6, SAMD3, NFATC2, TGFBR2, LIMK1, MAP3K7, ABL1, ZAP70, PSMB7, NDUFA5, INPP5F, TGFBI, SORL1, PLXDC1, AFAP1L2, PML, SKI, MYBL1, LCK, LAG3, IFI16, ATF2, IL6R

Column: mmc3.xlsx-Table_S2-Unnamed_17
Caption: See also Figures S1 and S2 and **Table S2**  Table S2. Differential gene expression of CD4+ T cells between HIV-positive and HIV-negative persons with diabetes, related to Figure 2
Genes (666): GFOD1, BIRC3, SNRPD3, PSMB7, SLC25A37, ITGA6, PSMB9, STAT5B, NFKBIZ, GOLIM4, HLA-C, CD99, NR4A2, SLAMF6, CARD16, HLA-DQA1, TNFSF14, DAXX, NOTCH1, LTB, ILF3, PPP1CC, DHRS7, FCGRT, IRF8, LITAF, CRADD, IMPDH2, MEF2A, CD28, PIGT, CCR4, NKG7, EGR2, TNFSF9, IL2RG, CD34, MX1, TCF4, ALOX5, MAP4K4, JUN, TBX21, PTGS1, MAP4K2, CCL5, LRP10, NFATC1, B2M, IL18RAP, C1R, ATG10, HLA-DRA, IL23R, SLC9A7, JAK3, CCND3, HLA-B, CTSS, TNFAIP6, GZMB, CLEC7A, CD27, WARS1, UQCR11, CXCR3, CD4, ANXA1, RIPK2, GK, PRKCH, TMA7, TOLLIP, TYK2, TNFSF8, ITGB2, NFATC3, NDUFA5, CD6, GBP3, GZMK, PLAC8, GOLT1B, HSH2D, IL6R, CBLB, PTPRC, CD3D, NFATC2, CD36, SMAD3, SMAD7, AKAP5, POFUT2, MBD2, STING1, MAP3K9, RND3, CD160, TBP, STX8, GNB1, NOS2, CYSLTR2, ARHGDIB, MAPK1, ID2, HFE, TP53INP1, SLAMF7, AICDA, HLA-DPB1, ARSK, TTPAL, ITGAX, BCL6, PSMC2, STAT4, KCNJ2, BCL10, PTGER2, AHR, KLF4, EIF4E2, KIN, CCL4, PYCARD, TC2N, MIER1, TIGIT, TGIF1, OAZ1, IFI16, IRF4, MAP2K4, TLR6, IL4R, MME, NFE2L2, NFKB2, ELMOD1, SPON2, BCL2, MAP3K7, LILRB3, ITGB1, GCNT4, MSR1, SNRNP27, PML, TLR7, SMC5, BAX, ITK, STRN, LPXN, CCR2, ITGA2B, RPL13A, LGALS3, KIF2C, STK38, CASP3, TNFAIP3, CD59, TGFBR2, H1-4, GNAQ, CD74, JAG2, TBL1XR1, TRAF6, SAMD3, IL10RA, CD46, GAPDH, PSMB10, HSPA4, LILRA2, CRTAM, TP53, KLRK1, IL1R1, HIF1A, MYD88, ITGA5, CD274, S1PR1, SELL, SPRY1, BHLHE40, IKZF2, VDR, PAG1, KLF6, RUNX3, CD244, ITGA1, MAPKAPK5, PSMB8, ROR1, TP53I11, GNLY, USP10, MALT1, TNIP3, ETS1, PPM1B, ANK3, S1PR5, SUV39H2, PDCD1LG2, FAM3C, TGFBR3, MCL1, NFKB1, TMSB4X, RUNX1, FCRL3, CASP1, LYST, PLOD1, FAM107A, RAD51D, IL32, PTGER4, IL12RB2, CEBPD, TBC1D4, SELPLG, SLC2A1, KLRG1, HLA-DRB1, LDLRAP1, CASP2, KMT2A, STAT6, SHC1, SKA2, ADGRE5, ITGAE, KLRD1, C1orf162, PAM, MAF, GZMA, TNFRSF9, NLRP3, SIGIRR, FN1, HMGN1, TNFSF15, TGFB1, GBP5, C4B, CFP, IFIT1, COL5A1, PRDM1, PHLDA1, CCR5, FAM234B, WDR36, OASL, RHOA, ITGA4, DOCK7, NAA30, IGF2R, RAC1, PRF1, ZBTB16, NAMPT, EGR1, TUBB, MAP2K6, FBL, ATXN1, SCUBE1, IRAK4, CD5, MAPKAPK2, BIRC2, KIAA1671, CTNNB1, LDLR, MLLT3, TRABD2A, NCAM1, NFKBIA, ATM, SYK, MAX, INPP5F, GRB2, CD82, SOCS3, TNFSF13B, GLRX2, VPS54, ZNF91, TNF, ELK1, FOS, MX2, B3GAT1, USP1, RIPK1, C3, GPR183, PRKCB, SLC7A5, AFAP1L2, PDE4D, EZR, GATA3, TCF7, ICOSLG, RICTOR, IL1RAP, F5, CXCR6, RBM34, HLA-DQB1, HLA-A, TRAF5, TRAF3, RPL13, SOX11, NCF4, IL2RA, N4BP2, P2RY8, CFL1, GNAS, SLAMF1, CREB1, SRGAP3, IFIH1, CCL11, ABCB1, RASGRP2, KIR3DL1, IL15, HLA-DPA1, ELP1, PTGFR, IFNAR1, ABCF1, CDC50A, IRF1, TRPS1, ENTPD1, LCP2, PLCG2, ACTB, IL12RB1, ITGAM, JAK1, LBR, MYC, TGFB3, TGFBI, MYO1B, HDAC4, PPIA, LYAR, SIRPG, CISH, CDHR1, IL16, TNFSF4, TNFRSF14, EFHD2, STAT3, CCR8, EDNRB, ARL4C, BCAP31, LILRB1, AKAP9, ABL1, TOX, ZAP70, ARHGAP18, KLF3, SMIM14, PLXDC1, RPS6KA5, HECTD2, YIPF4, POU2F2, CCR6, MYBL1, TGFBR1, CXCR2, IRF3, CD81, OAS2, ARG2, IKBKE, RPL19, CD48, CR1, CFD, MAP3K1, CCNDBP1, GALNT1, IFNG, LILRB5, PLEK, GUF1, PECAM1, ITGAL, CR2, PTPN22, NT5E, SP4, CD83, TNFRSF11A, ANP32B, NAB1, IFNAR2, FCAR, CEACAM1, DUSP6, RGS1, SRPX2, IFIT2, UQCR10, FCGR3A, CHUK, CD8A, ICAM3, COX6A1, IFITM1, LCK, PLAAT4, ADA, EOMES, MKI67, BTG1, JUND, COL6A3, CD84, CX3CL1, TMEM248, G6PD, PIGR, JAK2, MR1, TTC28, CD2, ARID5B, IRAK3, GPI, FKBP5, KLRC1, BST2, GPR155, CDKN1A, NOTCH2, C1orf21, XBP1, PPP1R12B, NIBAN1, GMFG, CD47, SDC4, MAP3K5, PCNP, LIMK1, PLCB1, SSRP1, CDC42, ING3, FCRL6, CD53, PTPN6, PDGFA, CD52, APP, TNFRSF13C, KIT, JAZF1, IFIT3, CD3E, CD96, SOCS1, DUSP4, GGNBP2, RBPJ, H1-3, TMEM200A, CDC6, GUSB, ZEB1, SARAF, CYBB, LEF1, TNFSF10, CCL22, GBP1, PTAFR, CD276, IL7R, CSGALNACT1, CX3CR1, RESF1, IL19, KLF13, CXCR5, PBX3, LAIR1, PRKCD, KLF2, PRKCA, TLR3, BCL2L11, LAMP3, NR4A1, LAG3, MS4A1, TRPM2, CTSC, PTGER3, CTLA4, UGP2, TFRC, ZNF638, IL22RA2, ICAM2, IKZF3, ROCK2, CD164, PTK2, JTB, MYSM1, RDH10, ADRB2, TAGAP, CLU, CLSTN2, IL2RB, HMGB1, CUL9, IFNGR1, TENT2, NR3C1, HMGB2, SH2D1A, HSPB1, CCR7, EMP3, FLT1, COX14, SKI, BID, NCR1, GBP2, SAMD9L, UBE2L3, IRF5, PFN1, TAP2, ITPR1, MMP3, CD247, CACNA1A, CXCR4, SPRY2, TAPBP, FCGR2A, LTB4R, PTMA, CD40LG, DIO2, TAP1, PAX5, ETV1, EGR3, ICOS, PSMD7, IKBKB, MSH6, TRAF1, FILIP1L, SBNO1, TNFRSF1B, GOLPH3, KCNQ3, IL17RE, LARS1, IKZF1, FGFBP2, MEF2C, MAP4K1, STAT2, LCMT2, RAPGEF2, ATG7, TMEM59, IKBKG, MAPK8, MIF, RAF1, BCL3, RAB27A, STAT1, SATB1, POLR1B, FAS, C1QBP, CIITA, CASP10, BIN2, DPP4, CDH5, MEF2D, TM9SF3, ATF2, ATG12, TTBK1, LMCD1, ADAM12, DGKH, GZMH, IL6ST, ATG5, POLR2A, CD44, ITPRIPL1, ASXL2, CASP8, IRF2, CDH6, SMAD5, MKNK1, PABPC1, AGER, CD69, CD163, BTBD9, PDCD2, RIC3, CD8B, CBX3, MTREX, CMKLR1, FYN, RTRAF, IDO1, IL21R, KLRB1, LDAF1, SORL1, MBP, PTPN2, ATG16L1, NR4A3, PARP1, CD55, CFH, MAFG, CCDC141, TLR4
